Gene lists read by software from the paper's tables and supplementary files (Rummagene). Names were converted to human gene symbols, whatever the organism studied; row order is not kept.

Genes (7): ALCAM CD109 CD200 CD40 EGFR MCAM TFRC
Column: 13287_2019_1354_MOESM6_ESM.docx-0-Surface_marker; 13287_2019_Article_1354.nxml--Surface_marker
Caption: a considerably higher level in our d10 hPSC-LSCs than in cultured primary human LSCs (42.**6**)  Table S2. Distribution of ABCG2-positive and ABCG2-negative cells in Regea08/017 d10 hPSC-LSC subpopulations marked by selected cell surface markers. (DOCX 19 kb)

Paper: PMC6683518
